Source: Rummagene, which extracts columns of genes from supplementary tables. Genes are given as human symbols even where the study used another organism, and not in the table's order.

Genes (20): ACADSB, ADAMTS13, AIRE, ALMS1, CACNA1H, CFHR1, COL6A3, DES, IL16, ITPR1, LRP2, MAPK8IP1, PCNT, POLR3B, RTTN, SCN9A, SMPD1, TDP2, TTN, WFS1
Column: fped-03-00067.nxml--Gene_s
Caption: Variants of unknown clinical significance were found in a number of patients (Table **3**)  Variants of unknown clinical significanceACADSBSCN9ACFHR1ADAMTS13IL16POLR3BTDP2ITPR1TTNDESSMPD1AIREALMS1CACNA1HRTTNWFS1COL6A3MAPK8IP1LRP2PCNT

Paper: PMC4522872
